Paper: PMC10943194
Gene lists read by software from the paper's tables and supplementary files (Rummagene). Names were converted to human gene symbols, whatever the organism studied; row order is not kept.

Column: 43856_2024_477_MOESM5_ESM.xlsx-Figure4Atop-Unnamed_0
Genes (7): IL2 IL17F IL4 TNFSF13B IL6 IL17A IL3

Column: 43856_2024_477_MOESM5_ESM.xlsx-Figure4B-Unnamed_0; 43856_2024_477_MOESM5_ESM.xlsx-Figure4C-Unnamed_0; 43856_2024_477_MOESM5_ESM.xlsx-Figure5A_C-Unnamed_0; 43856_2024_477_MOESM5_ESM.xlsx-Figure5B-Unnamed_0
Genes (13): IL22 PF4 IL3 IL4 IFNB1 IL18 TNFSF13B IL10 IL2 IL6 IL15 IL17A IL17F
